Source: Rummagene, which extracts columns of genes from supplementary tables. Genes are given as human symbols even where the study used another organism, and not in the table's order.

Genes (2279): ARHGAP33, PELI2, CKAP2, HIRIP3, TBL1XR1, MPHOSPH9, TAOK1, GRIA1, TMEM125, INCENP, FNBP1L, STRN4, RASGRF2, RBM14, RALGPS1, LMO3, SYNM, HMGB3, PRNP, TMEM229A, NNAT, EGR4, AMER2, RBBP8, MYCL, THAP2, CD44, SPDYA, SORD, UBQLN2, CTPS1, GBP5, SALL2, CYP46A1, GRIN2A, SLC6A11, TMEM263, MTURN, GRM3, SCRN1, OSTF1, EEIG1, AURKB, MAGI3, GLUL, MATR3, SLC38A3, G3BP1, PDPR, DCTPP1, FAM222A, DDX20, TCF19, ANLN, TDRKH, TAGLN, MARK3, PPP5C, LSP1, POLA2, ACTN4, SPON1, APLP1, RASAL2, PCDH10, RFLNB, HSPA9, EPB41L4A, SRSF4, RRM2, CEP152, EPHB1, MYH14, MIDN, EGFL6, ASPH, RNF122, NSMCE3, S100B, ABL1, HSDL2, KLF10, CCNB2, KIF13B, ANGPT1, NATD1, GAB1, SELENOH, DSN1, E2F3, RTP4, KIF18B, POLG, FNDC5, EVA1A, THRA, PLK4, SIAE, CHEK2, SORL1, GPR37L1, CDC42BPA, SALL3, MYO18A, FANCD2, PLIN2, TSSC4, NUDT4, PXMP2, YTHDF2, NKD1, HMGN2, MMS22L, TMEM94, ERBB3, SLC30A10, SLC7A1, KALRN, PKM, GPSM2, SLC6A15, FKBP5, LRRC4B, ADD2, SLC24A3, SEMA6A, SAFB2, MFNG, DIP2A, R3HDM1, L3MBTL2, MGME1, ZCWPW1, MLC1, POLH, ATAD2, FXN, LSM2, PLD1, RAPGEF2, APPL2, SCD5, LDLRAD4, LMTK1, ARHGAP32, PAIP1, MPPED1, DPP8, VWA1, CDK5RAP2, FBL, RBMX2, SPAG9, BEX4, FOXN2, CCDC159, CPD, EFNA2, MTHFD1L, KTN1, DACT1, GOLM1, PAK5, SEMA5A, ABHD3, FANCB, KNL1, BLM, SDK1, MASTL, PDE9A, GBP2, FBXO45, NAF1, IFFO1, H2AZ2, RNF26, TMEM100, NT5C2, FUS, TNS3, NANOS1, REEP2, NOLC1, HASPIN, TUBGCP2, SIRT2, TSPAN15, FANCL, ORC1, SCAF8, USP1, GBP6, GPR26, GALNT10, CMTM5, PIP4K2C, ENTPD4, ORC5, ARHGAP23, DBX2, PHACTR3, CCNB1, CTNND1, DOCK3, CDH4, TMEM8B, SVIL, MMGT1, SMAD9, B3GLCT, MASP1, GPD1L, PAPOLA, EIF4H, MOCOS, VANGL2, ANKHD1, FAM20A, PTPN22, TLE3, DEAF1, WDR76, NRXN2, NEURL1B, LRPPRC, NCAPD3, GRM5, PIF1, SEPTIN9, SAMD8, TOP2B, TMEM176B, NIPAL3, TSPAN14, SRSF7, DIPK1C, ERF, KLHL32, GABRG1, NRM, NRXN1, DHH, KCNQ4, POU3F4, SLC15A2, NCAPD2, TOMM34, DNPH1, MUTYH, MYBL2, SH3RF3, MAPK7, SOX8, NARS2, KIF14, TNK2, PTPRZ1, HES6, ALDH5A1, FADS1, DOCK10, SYBU, NUP107, MARCKS, LHX2, TMEM178B, FBXO5, ZW10, PPP2R2C, CEP78, IPO9, CLCN6, MIDEAS, SEMA5B, PRC1, PRICKLE1, ELMO1, NUDT19, ZBTB14, DCN, COBL, RGS7BP, LRP4, DYNC2H1, DDIAS, TIPE1, PRPF19, NUP155, MTHFD1, FSTL4, TTPA, WDHD1, GLUD1, RBBP4, ASTN1, EYA2, FBXL18, NCAM1, UHRF2, NPTX1, MTSS1, RETREG1, CTNNA2, GJA1, TMEM50A, SPTBN1, DDX19A, FRMD5, DDHD1, CNOT9, PRKDC, HAPLN1, AKAP6, NDC80, KLF7, MTCL2, ABCD3, FAM171B, CXCL16, LMNB2, PLS1, RPA1, MEGF10, TEDC1, SVIP, FAM184A, RGS7, MYO10, PCYT1A, ZNRF3, POGK, SLC9A7, PLA2G7, KCNMB4, PREX1, AQP4, HNRNPAB, UBE2S, DNA2, PYGB, BHLHE40, SCHIP1, ASS1, PLXNB3, CHN1, INPPL1, AMD1, PRDX6, FAM81A, KIF11, CDC45, MMD2, MTCL1, EMX1, KIF15, NKAIN4, MED4, RIC3, NBAS, IFI44, PBK, JMJD1C, PAIP2B, TTK, FANCG, ALPL, PHF14, GLE1, UBE2T, MRE11, SKA2, TULP4, MICAL2, ARHGAP35, BRWD3, BEX2, TSC22D3, NUDCD3, CSTF2, TYRO3, TCF7L2, CCNA2, PPP1R14B, EIF4EBP2, MBOAT2, PIGS, XKR5, TMCC1, ZBTB7B, PLEKHH1, ZFP36L2, SPHK1, INSIG1, CBX2, RANBP1, MEGF8, COL6A6, SECISBP2L, KAT14, LPIN1, USP31, LUZP2, TFAP4, RAD51C, MCM2, HNRNPR, ANKLE1, PER2, FLT1, PCBP4, FAM111A, EDIL3, INPP4B, SYNJ2, OLFM2, THY1, INTS4, IFITM2, TRPS1, DRAXIN, KCNC4, PACS2, DPYSL5, HMGCS1, CAPN5, KLF13, PAQR7, ASF1B, LIMD1, ADAM12, CNTN1, OSBP2, TNFRSF19, PRKCB, DISP3, MCM4, CEP72, AGFG1, PAN2, BAZ1B, AMOT, PDZRN4, TRAPPC10, ACO1, CSE1L, NAA50, NETO2, PIK3R2, DHX30, SHISA2, FAAH, DNAJC9, TRIM27, SLC24A4, SPAG5, UGP2, NCAPH2, POU2F1, TOM1L1, IQSEC1, CACNA1A, TRIL, TLE4, TIMP4, DDX1, MPLKIP, UHRF1, CENPA, VAC14, ATP10B, RACGAP1, SH3BP4, GLRB, LGALS1, PMEL, PDE8A, FAM220A, CDK5R1, FAM53B, IER2, CASP2, PANK3, EHMT2, CROCC, CDK2, KCNH7, XYLT1, MB21D2, WIZ, KAT6A, PUF60, POLQ, TPRKB, REXO1, CCDC14, CACNA2D2, BMPR1B, RAVER2, TOLLIP, MTSS2, AFF3, TMEM132B, NUP205, LZTS2, CYTH3, ANKRD40, EXO1, ZNF414, NXT1, RASSF2, GARNL3, GJC3, ZCCHC24, PCM1, ANKS1A, PRKCD, TIMP3, TPMT, LMNB1, CKAP5, CBX1, TMCC3, SKA1, SMC1A, PLCL1, MSL1, CDKN1C, ID1, TMEM255B, METRNL, PITPNC1, ZCCHC12, SLC13A5, NUF2, BCL11A, DHFR, CCL2, AXIN2, PPP2R2B, PCDH7, SPTBN2, COL3A1, GINS2, TGIF2, COL9A2, ADAMTS19, CDKN3, DTL, PPP1R3C, KIF4A, PLK1, MAP4K4, RAB20, SKIL, CLIP2, TOX2, SHCBP1, TOP2A, KIF20B, UTP14C, H2AX, NFIX, YBEY, RAB6B, SYNE1, LIMS2, TROAP, METRN, CAMKK1, PIAS1, CTTNBP2, INTS7, POFUT3, RANGAP1, UBA7, CHN2, ATP1A1, KCNH2, AP3M2, SEPTIN11, SNED1, HES5, GEN1, HES1, METTL14, CAND1, PLEKHA2, TMEM215, TUBB, CEP55, ACADM, STXBP4, ASPM, STOX2, NEMP1, GRK2, MYO5A, CDIP1, GNA14, SH3GL2, GSTT1, PRIM2, GPAA1, CENPE, INKA2, CREB3L2, RASL10B, ACHE, FEZ1, EPB41L4B, NUP210, KCNH1, OLIG1, ARVCF, EGLN1, EPB41L2, FASTKD3, DNAJC13, KIF13A, SLC29A4, REV3L, JAM2, ACSF2, STX17, ZGRF1, TARS3, TUB, KIF22, STAT1, MACROH2A2, ENTPD1, MYCN, TK1, MCMBP, MTFR2, DELE1, ITPR1, DDAH1, NOP56, HAT1, TBC1D8, AIF1L, FZD9, PGRMC2, LPIN3, GPR153, IFITM3, DAGLA, LPO, CENPK, TNRC18, ANP32A, RAMP1, SLC39A12, HMGB2, ECT2, G2E3, CCDC34, BCAN, ITGB3, PGPEP1, SBK1, DEGS1, CAVIN2, GPR17, PMP22, RMI2, BMP3, GSTCD, CCDC88A, PLXNC1, E2F6, PPP1CB, ZNF292, CDC5L, TECPR1, RBL1, DTYMK, DRP2, SNX33, LANCL3, DDIT4L, CPAP, DDX59, TRAIP, MYRF, ERMN, OLIG2, BCHE, CSMD1, BTBD10, TNFRSF1A, DLGAP1, SRSF2, DARS2, JAM3, KCNJ16, CRB1, BUB1, TPCN1, CDT1, MPPED2, TLE5, MARCHF1, DDR1, SLC44A5, IFIH1, EGR1, VPS37B, CCDC77, EFCAB11, GPT, SPSB4, GTF3C2, CFAP184, ID3, RAB10, ARAP1, U2SURP, NR4A1, EZH2, LRP5, NCOR2, PKN3, ADCYAP1R1, APBA2, FEM1C, CHD7, DHCR24, ANKRD13B, OTUD1, DIP2B, PCYT1B, SOX10, TLE1, RAD21, DEPDC1, ARHGEF39, CTCF, LRRC4, IPO11, B2M, CTSB, NLGN3, ATF3, VWA5B2, NDE1, RSPH10B, PLP1, PAXIP1, VEZF1, NSL1, PRKCQ, GSTK1, SIMC1, CBFB, TAF2, CLMN, EIF4A3, MMP15, FRMD8, HHIP, SH3GL3, SGO1, EVL, SLC44A1, B3GAT2, LRRC40, SYNCRIP, ADGRB1, RIMS2, DYNC1H1, PSMB8, STOM, FAM110A, BCAT1, FABP7, TAP1, DSCAML1, PLEKHG3, CHAF1A, ECE2, PKMYT1, RIF1, SLC25A26, SFRP1, PSAT1, SPC25, ZBTB39, SESN3, FOXK1, PGR, MTR, SLC22A17, DUSP6, BUB3, PRRG1, STIL, CKAP2L, FAM216B, RAB9A, RALY, LXN, PPIC, CNOT7, SEPHS1, EME1, HNRNPA0, ITGB8, NCALD, SMAD3, EPS15, ULK2, CXXC4, SFXN5, ELOVL2, EPHX1, CFAP74, DIAPH3, WNT5A, DIAPH1, ALDOC, PABIR2, PSMC3IP, FAM168B, ICE1, BCAR1, DCAKD, APCDD1, CCNF, PLCH2, SOD3, QPCT, NEMP2, ACAP3, ACTB, CEP250, CHTF18, GAMT, ARHGAP11A, LYN, CLUH, SPOCK2, GFOD1, ADK, NUP85, PRTG, NUMB, SRGAP1, SFRP2, RAB31, NONO, RAB11FIP3, TBC1D31, LTA4H, BIRC3, KCTD4, PHC1, LTBR, HIP1, NYNRIN, NSMCE4A, TRAF4, SMG7, MCM3, RBM20, ZC3HAV1L, PPP1R16B, S100A3, UBR7, TUBGCP3, NLK, LMCD1, SDC3, NRDC, DAG1, PASK, DNER, VARS1, MAP1A, PAPSS1, BRCC3, ATXN1, MSH2, MIS18A, SMAD7, MCM8, SLC35F1, GPAM, KCNC1, PUS7, PPP2R5A, INTS13, HIPK2, PTMA, KDM5D, NHLRC2, TUBG1, TMEM209, YPEL5, XPO4, TFDP1, ACSL1, SLBP, XPO7, EFHD1, CLSPN, PRADC1, MC5R, LMO1, WDR62, MRO, CCDC88C, MARCKSL1, PRR5, KCNQ3, MFSD2A, POLA1, E2F7, MAPK4, PRXL2A, SLC3A2, SCN1A, PADI2, MXRA8, TMEM132D, HIP1R, HIVEP2, PMM1, HNRNPA2B1, TECTA, TTL, TNIK, CUX2, PLLP, GPR37, BPGM, SGK2, DHRS13, KCNJ10, FAM13C, TDP2, PGAP1, NF1, ACTR3B, MXD3, SEPTIN7, CHSY1, MIB1, TMEM98, THRB, SMARCD3, ETNPPL, INTS5, TMEM231, ARHGAP39, NCAPG2, DDX39B, ITPK1, SMCHD1, RSPH4A, RNF144A, TMEM132A, TNFAIP2, RFC1, QKI, HROB, CEMIP, MTBP, DLL1, ARMH4, PIK3C2A, PEG3, PHGDH, RFC2, ZFP41, CCP110, KIF23, CERS1, YWHAQ, MOB3B, LGALS3BP, RHPN2, NIM1K, INHBB, DCLRE1B, SASS6, GABBR1, P4HA3, PRKAR2A, ILF3, CENPM, CBX5, ST6GALNAC5, MYO1D, SHANK2, NUSAP1, ST6GALNAC3, MACF1, SLAIN1, HIVEP1, FBXO32, XPR1, HTRA1, PTN, CCDC85B, STMN1, RGS3, TENM2, CIT, SEC14L5, AGAP3, HNRNPF, TOR4A, CTNND2, LRRC8C, STX1A, TRIM44, RND2, CENPH, SHMT2, SKA3, ZHX1, FHOD3, GBP3, TMSB10, APEX2, NASP, NFYA, OTX1, PKNOX2, PCDH11X, ZHX3, EIF5A2, ETV4, FBLN2, PGP, ASRGL1, FBXL16, DTX3L, PALM, SYT16, SAC3D1, TLE6, CFAP20, PPP1R3G, LONRF2, TPPP, NAV1, MAP6D1, PCLAF, GPM6A, AUTS2, RUVBL2, NRGN, MAMLD1, MAD2L2, ADAMTS17, TRIM67, PPP2R5D, TLCD4, EPHA10, IGSF11, MT3, ATP1A2, ALG8, CDC25C, SMC6, KCNK2, FA2H, MANEAL, MXI1, GOLPH3, STAG3, BICRAL, MREG, SMO, PROKR1, QSER1, SASH1, DONSON, LSM11, RNASEH2B, RHNO1, VPS16, BCL7A, PARP1, SEMA4B, LDLRAD3, ELK4, WIPI2, RCC2, GNA12, CORO1C, RPS6KA5, DLL3, SERPING1, DPY19L1, SLC9A5, GIT1, FOXO6, CPOX, DDX54, CCL5, FRMD4B, STAG2, MICU1, WDR90, PROSER1, ENC1, KNTC1, POU6F1, HNRNPA1, PPIP5K2, XRCC2, RNPS1, NOC2L, MSH6, LIG1, TRIM9, CDC25B, GPM6B, CILK1, MAP2, CYFIP2, MSI1, POC1A, RLBP1, CHST10, KIF21B, ETAA1, FZD1, CCDC6, NTSR2, CBX3, TRIM28, MAST2, CENPC, STAU2, KDM1A, MGAT5, PTPRA, FGF12, GPR158, SDHA, GINS4, RASA3, ZNF423, GJC1, EEIG2, IRGQ, POLD2, SEL1L3, SCRIB, PDGFRA, FXYD1, JAKMIP3, SCARB1, PDGFA, AHCYL1, RECQL4, PKIA, FRRS1L, SMC3, NEK2, APC, CDCA7, ZWILCH, TPX2, RPS6KA6, NMRAL1, LRRC56, TBC1D16, PKD1, EPN2, TTYH1, RIMS4, CDCA5, TIMELESS, DLGAP5, KIF24, TDG, POLD1, TTYH2, PROSER3, BTBD9, NTM, OSGEP, ERBB4, CPLX2, CGGBP1, PTPRD, SFPQ, TBC1D14, MIS12, HNRNPUL1, HDAC6, KIF2C, GATAD2B, MLLT6, JPT1, TCF7L1, NRBP2, ICAM1, CHAF1B, FZD2, INIP, SEZ6L, PDS5B, ELMOD2, CDC25A, MICAL1, TACC2, CEP128, XYLB, XRCC3, SLC4A4, OPALIN, KPNA3, CD276, RAP1GAP2, RALGDS, SLC25A18, TLCD3A, CCNE2, GLCCI1, UNC93B1, EPHB3, COL11A1, REEP3, SOWAHC, FYN, DST, NAP1L1, FBXO48, CDC6, ERI2, MNS1, CLCN4, NOL4L, MYEF2, ARHGEF10, MACROH2A1, HELB, TMEM178A, GKAP1, ATMIN, CALM1, FARP1, ENTPD5, ZMYM1, ADCY8, CACNG4, NKX2-2, UMPS, ZBED4, CNTROB, DTX1, SPTB, GCH1, SRGAP3, CASKIN1, MYL9, HEPH, BRINP1, ACOT1, SUCLG2, CFAP206, SFXN1, CHEK1, TMEM151A, SRD5A1, NWD1, RBBP7, GPC6, KMT2C, OSBPL1A, NRARP, OLFML1, ABHD2, POC1B, CDK4, CCDC15, BTBD17, DAB1, RNF180, JCAD, LDHB, B3GAT1, MED14, RAD54B, CCSER1, TTYH3, NWD2, MYH10, FRMD6, LARP7, GPD1, DENND5A, RFTN2, PDZRN3, ARHGAP21, MAML2, MYO6, CENPQ, RFC5, PPP1R13L, CDCA7L, LNX1, E2F2, EPHA5, LUM, CMTM4, VAV3, BRINP2, SHC3, EPG5, SMARCC2, UNG, DCAF6, AMER1, KLHL34, LUC7L2, IFT140, CDK2AP1, MRTFB, WASL, INSM1, MTHFS, NUP160, CDH10, PLXNA1, SHANK1, CNTN3, SOX13, SURF6, COL9A3, KIF20A, CSPG5, ARHGAP5, MTA1, FAM174B, SERBP1, CHRNA4, ACSL3, ZBED3, RXFP1, CDH20, IGSF9B, BEX3, PACRG, SF3B1, USP46, RFC3, SNPH, FRS2, MGAM, GID4, FCHO1, ALS2CL, SATB1, ACKR3, SLC27A1, DENND11, SNN, MTMR2, CELF2, RADX, SHMT1, ZDHHC14, B3GALT5, PLPP3, TRIM37, CCDC82, HAUS1, SCAMP5, PALS1, SLC38A1, ACAT1, ACOT11, KLF12, POLD3, RSF1, ZNF106, GAREM2, RAD54L, NR1I4, STARD7, CAND2, ZC3H13, EML4, KCNA2, TICRR, PPIL1, HMOX1, MYBL1, BIN1, CACNG3, MDC1, IRS1, IRF9, NDRG2, RHOU, RDX, NSG2, SETDB1, HMGB1, ASCL1, PHF19, NOVA2, ADGRL2, TLR3, NCAPG, ADAMTS8, HADHA, KRT12, CCNO, MAST4, ALDH1A1, POLR3G, N4BP2, PPP1R12A, CYBRD1, TSR2, ADGRG1, MPST, PPM1L, ARK2C, USP37, CLASP2, PCCB, ITIH3, PLXND1, CDK1, DKC1, SPICE1, KCTD3, PHYHIPL, IQGAP3, BRIP1, HELT, CDC42EP1, WASF1, WEE1, CRTC1, PRICKLE2, PAQR8, GABRA4, SLC16A7, MED30, HS3ST2, HSD17B8, RFC4, SLC43A1, BST2, CEP89, MLF2, ZC3H12B, MED13L, MXD1, MTMR12, INAVA, HNRNPD, MYB, SYNGAP1, TJP2, FASN, RASAL1, RASSF3, DLGAP3, LRRC8B, TANC2, PMS1, CDKN2D, ARHGEF10L, SMARCA5, PEBP1, FABP5, KCNK5, HAUS8, PALD1, PODXL2, FAM181A, GPER1, MARCHF6, SLC6A9, ZDHHC2, THRSP, GRB14, CDC7, SNX22, POM121, SOX3, EPB41, PPAT, ACTA2, CEP68, XRCC1, GSN, FNDC1, FBXO41, NAA40, TUBB2A, ASIC1, TSPO, CECR2, RRAGB, KBTBD6, NCAN, SAMD1, SCAF11, SELENOP, TLE2, DUSP10, SHISA4, RYR3, GMPS, RPA2, FOXJ1, AGT, RAD51AP1, STRBP, JADE1, ACO2, MCM5, ATP9A, ANP32E, NEBL, BCL2L13, PCNA, HMGN5, ESPL1, TSPAN5, MAPK8IP1, GPC2, PEX5L, PAQR4, PAG1, KCTD13, CLGN, SPOUT1, BRSK2, TSPAN11, HOPX, ATAD5, RHOBTB3, SORT1, SMC2, DCBLD1, ANTKMT, TXNDC16, PRPF4, LIFR, SLC39A10, GART, CNOT6, P2RY1, ABHD17A, PKP4, RAD51B, PARD3B, NBN, SNX27, HJURP, ITGB5, PFKM, PICALM, MLXIP, RASSF4, DOCK11, RCOR2, PRCP, BARD1, TMEM176A, SMC4, TUBB4A, CSGALNACT1, PARP14, PARPBP, CBLL1, KNDC1, LINGO2, RALGAPB, TLR2, MRS2, TUG1, NTRK2, ACSS1, GPNMB, FIGNL1, LMO7, ITGA6, CAB39L, SPIRE2, DPF3, KY, DICER1, FAM120A, ABHD6, NEIL3, MPDZ, SH3D19, CRYL1, PSPH, HLF, TIPIN, FAT3, SLCO1C1, KBTBD7, BRD3, CHST3, SERINC5, GINS1, PIMREG, APLN, TAP2, AQR, RHOQ, CARMIL1, ST6GAL2, GLI2, PLCD4, SREBF1, TTC3, SUV39H1, FAM234B, ZBTB18, PRELP, BDH1, FIGN, KIF1B, CDC27, RFWD3, RAD50, ABCA1, BBS1, KNSTRN, NPAT, ENKD1, ARL6IP1, MAPT, KLHL5, HID1, MYC, HCN2, KBTBD11, PRKCZ, G0S2, TST, LIN7A, ROBO3, UNC5D, INTS3, CKS2, ANAPC15, TIMP1, FGF13, CHD3, WNT4, MAZ, RSKR, GAS2L3, CCSAP, DSCC1, LHFPL6, RBM5, PAPLN, PNMA8B, DOK7, IFIT2, SMPDL3B, ICOSLG, PALB2, BSN, IMPDH2, ADAP1, ZIK1, FAM120C, MCM10, PLXNB1, NR4A3, CYP39A1, HNRNPU, KSR2, TRIP13, ADD3, ILRUN, FMN1, HDAC9, SOX5, PFAS, SUV39H2, DAGLB, LRRN1, HDAC5, NFIB, KLHL23, AMPH, CFAP44, UNC5C, DDX19B, ASPNAT, ALS2, ERC2, KCNAB2, LLGL1, PWWP3A, CIP2A, ZC3H12A, MICAL3, TMEM97, PHLPP1, CHGB, CEP295, SREBF2, CTDSPL, IDH3A, SIAH3, TMEM109, BCAS1, TDP1, PPP6R3, ISYNA1, COBLL1, ARC, AFAP1, PARP2, PRIM1, PPM1E, SLC7A5, CDK19, PIAS2, SUZ12, TMEM131L, SMTN, DSCAM, CARHSP1, STT3B, TMEM278, TTBK1, PATZ1, FOXN3, DDX11, JPH1, CCDC190, RNF43, PITPNM3, ARHGAP19, TOM1, FZD10, NPTX2, HDAC2, CENPU, KCNK4, PHLPP2, PPIH, EFS, TLN2, FBXO44, HMGCS2, GNPTAB, LFNG, H2BC6, TFRC, EYA4, CENPS, NFIA, FKBP14, TERF1, MCM6, RIMBP2, SEZ6, CENPB, FAXC, SCML2, MYT1, RNF168, ELN, RBMX, GRIA2, MAD1L1, MARCHF8, SAXO6, POLR3A, ADORA1, NFATC1, CDC40, LGI3, CTSD, RPS6KA1, SIDT1, CREG2, KHDRBS3, CKB, DEPDC1B, TMPO, NR1D1, WSCD1, DCK, METTL4, CADM2, RGMA, SLC1A2, DTNA, IL1RAP, CTIF, POLR3H, CNTRL, SKP2, FAT4, EXOC6B, CSMD2, USP54, AGRN, TET3, RIGI, PCIF1, POLE2, CCDC61, ATXN2, DAAM2, GABRB1, TFDP2, CDCA2, TRIM25, TTF2, RET, MAGI1, FAM181B, TSPAN7, TIMM50, UNC80, SEPTIN3, PLAT, RFX3, MCC, MOG, IRGM, TNR, PRR11, CST3, EGFR, KPNA2, FOXM1, STK35, BLVRB, LYPD1, AGTPBP1, PHF2, IMPA2, MAG, COL4A4, E2F8, UNC5B, CYBA, PLEKHA4, RAD51, NREP, SPRY4, OMG, PHLDB1, RRM1, ABCG4, SEPTIN8, CNIH2, ZC3H7B, MGLL, CNOT6L, TRIM62, WAC, ADAMTS4, ZDHHC9, SYMPK, ARID2, BIRC5, POU3F3, ANAPC1, ACAP2, MFAP4, SLITRK1, PTGDS, SAMD4A, MINK1, XPO1, HELLS, DEK, FBLN7, BORA, RUFY3, HUS1, VIT, SPIRE1, PBXIP1, CNP, GATM, TOX, SPARCL1, MEX3B, RTEL1, ZBTB8A, TOX3, CDCA8, NUDT3, CDH24, ACSBG1, AJM1, CEP192, SRRM1, MTMR10, GALNT16, CDC20, EML6, PRR18, BCOR, ATP5F1A, E2F1, DGKZ, SNCAIP, RAB11FIP4, PHKA1, BCL3, PCDH9, HAUS5, MIS18BP1, UNC5A, H2AZ1, TUBB2B, COL6A5, SOX12, HMMR, ZBTB45, TECPR2, PRPS1, TPGS2, IFI27, KLK10, GTF2I, IVNS1ABP, SRCIN1, DPP6, PRKD3, TSPAN2, NOL4, MAP3K9, USP51, GPT2, AKAP5, STK11IP, AGPAT5, KLHL29, CS, DENND2A, FANCA, CENPL, LIN9, HEPACAM, IL1RAPL2, TOPBP1, FRY, HEY2, UBE2C, GM2A, CENPF, JMY, SHROOM1, CLDN10, MTREX, TET1, NT5DC2, ADAMTS12, MKI67, MAP3K19, LPCAT1, SESTD1, FUT8, GMNN, ZMIZ2, SBF1, NFASC, ADAMTS6, SOX1, MID1IP1, PROB1, CLDN11, TMCC2, SLC14A2, GABBR2, KCNN2, KCND2, GINS3, MDH2, FADS2, PAK1, IGSF8, OTUD7B, MFHAS1, CEP57, KIFC1, RSPO1, SVEP1, SYTL2, CTNNB1, WNT7B, OPCML, WNT2B, ST6GAL1, PRKCI, TRIM59, ADRB1, SKAP2, PLCB3, TCERG1, AK4, BUB1B, PTPN11, PAICS, RAD18, TBC1D5, DHCR7, ZKSCAN1, DNMT1, STMN4, BRCA2, TPRN, RBMXL1, SPC24, SLC6A1, KCND3, POU3F2, SFRP5, NELL2, GRSF1, GRK6, KCNH5, EFCAB14, SMAD5, ESCO2, THOP1, CNR1, BTG1, EVI2A, BRCA1, BBOX1, CCDC40, LSAMP, SOX4, DBF4, IL13RA1, SAPCD2, MCM7, ID4, ZEB1, MYH15, TCIRG1, KCNK1, NAAA, POU3F1, PCNT, PCP4L1, S1PR5, H1-0, ENAH, PSIP1, APBA1, BCAR3, VRK1, TUBA1B, LPAR1, HSPA2, MPP2, FAM168A, RBP1, ERCC6L, KDM1B, CPM, RFX4, DCPS, KHDRBS1, TTI1, CCDC18, B4GALT2, MPRIP, PMEPA1, CDC42SE2, GSPT1, CDKN2C, MSH3, CENPI, PNMA8A, CDCA3, CDON, ETV1, CDC42SE1, ADO, CENPN, SLC1A3, DNAAF2, CADPS2, CDR2L, SGSH, NCAPH, CCDC13, GTPBP1, BMP1, PDXP, ALDH1L1, TACC3, SACK1D, TEF, SLC8A3, FXYD6, SYT9, WNT7A, GPR156, YLPM1, SNRNP40, CIC, CENPP, PLEKHB1, ARL2BP, OXCT1, RNF141, TOM1L2, FGFR3, SPDL1, ARHGEF26, CERS2, KLHL13, TNFAIP6, RRP8, MAGI2, DMD, AUNIP, LRRC32, DIS3, PSD2, BMP7, DAAM1, CXCL10, MAPRE2, PSME1, EVC, EVI5L, ABHD12, PPARGC1A, SOX11, CP, HECW1, ANK2, KIF18A, CSRP1, FEN1, HAUS4, AURKA, LINGO1, FERMT2, SSRP1, ARHGAP10, RCN2, DUSP3, NDC1, AARD, LSM14A, ARHGAP31, GRAMD2B, PHF24, ZFP91, TARDBP, GAS7, PSENEN, SUN1, AFAP1L1, DESI2, HOMER2, MAL, LGALSL, GAL3ST1, FBXO21, TNKS, CCSER2, WASF3, JPH3, ELOVL5, STX2, SNRK, IGFN1, ZDHHC15, LIMK2, RHOBTB2, MAD2L1, EXOSC8, DMWD, CLEC11A, ISOC1, OIP5, PPM1D, FANCI, LTBP4, SKIDA1, SV2C, SENP1, LBR, AGAP2, SPSB1, SPP1, PHLDB2, NSD2, MRNIP, GEMIN8, ZRANB3, SMARCAD1, PELI1, EIF2AK2, LIN54, POLE, ALMS1, MBD4, GPX1, TONSL, PPP1R14C, RYK, RTKN2, ZFAND4, HAUS6, PDE7B, CLIP1, CORO2B, MED13, SH3RF1, GTF3A, APOE, HDAC8, OBI1, TRIB2, PTAR1, GRIN2C, SCLT1, TMIE, CAMK2A, PITPNM1, MELK, SUSD5, BICRA, TLCD1, MAGED1, TNPO1, TUBB4B, RGCC, RTN3, PPP1R12B, NUP62, NCOA1, ENTREP1, CFAP100, PSRC1, NUCKS1, DGKB, ANAPC5, GRM4, CPNE2, PIP5K1B, DUT, ABI2, TGFB1, SEPTIN10, PLOD1, FCGRT, PTMS, PTCH1, CPT1A, SCRN3, CNTLN, RAB5C, FZD3, GOLGA7B, MFGE8, PMF1, EDNRB
Column: supp_gr.275939.121_Supplemental_Tables.xlsx-S8_mouse_ALS_A1_overlap-Unnamed_0
Caption: Supplemental Material

Genes (285): TNR, GRK2, KLF13, STOML3, CDK19, CHST3, B3GAT1, SPSB1, HADHB, DIP2A, PRR18, ASS1, ADAMTS4, SYNM, PLXNA1, SLC25A11, ADAP1, GPX1, SEPTIN11, IFI44, BCL3, SBF1, GPM6B, MAFA, EHMT2, NFASC, PPM1L, CNP, HMOX1, EPHB1, TRAF1, SACK1D, TTBK1, CHN1, TSPAN2, CHCHD2, SOX8, TULP4, ACSL1, CENPB, NLRC5, XRCC1, ATP1A1, KIF13B, MOCOS, PLIN2, ME3, PLCL1, JCAD, CALY, MPP2, NSD2, MIDEAS, CLEC7A, COL11A2, TNRC18, MAP6D1, KCNIP3, MIA, ATP5MC1, GULP1, APBA1, OLFML3, DHX30, DHRS4, OTUD1, GFOD1, LRP4, DNAJC13, GPR17, SORT1, GAS7, CTSB, MAP4K4, SH3D19, NRIP2, SLC30A10, TTYH2, AFAP1L1, LSAMP, KNDC1, SEPTIN8, CLIP2, PGK1, PLP1, EGFL6, TPPP, MYO5A, ATF3, SMAD7, TSPAN3, AMOTL1, TLR3, ICAM1, BCAR1, SERPING1, OLFML2A, PIK3R2, ERF, GABRA4, TYRO3, PITPNM3, JMY, KCTD3, GRIN2C, LZTS2, MAG, SLC25A20, PAK1, USP18, ATP9A, DENND11, SOD3, ZC3H13, MICAL3, SLC25A5, GRN, CCL2, PLXND1, NUP210, TMEM178A, PUS7, POU3F3, CHCHD10, PLEKHB1, RALGAPB, MINK1, BIN1, PSRC1, TIMP1, ACOX2, IGSF9B, TPBGL, PRICKLE1, GBP2, HIP1R, SURF6, MTMR12, PLXNB3, EML6, SUCLG1, STOX2, PROB1, LMTK1, TMEM50A, RSAD2, MSL1, CUX2, PHLPP1, GRM3, MAGI3, STK11IP, TRAPPC10, ETFRF1, ANAPC5, ATP6AP2, POU6F1, UQCRB, DAAM2, UQCRFS1, CXCL10, TMEM151A, MAST2, FRMD8, RAP1GAP, FAM53B, PPP1R12B, LPAR1, MARCHF8, NUDT11, SOX10, TET3, TPRN, NWD2, FMOD, BIRC3, LRRC8B, ANGPT1, MYOC, SLC46A1, GNA12, IRF7, SRCIN1, MAPT, PLLP, SLC39A10, HEXA, TMEM125, PLEKHG3, ABL1, MXD1, UNC5C, NUDT3, OSBP2, ACACB, HEXB, NDUFV3, BLVRB, GLUL, OTUD7B, TNFRSF1A, MAP1A, TMEM86A, DECR1, B9D2, EPB41L4B, PSMB9, PPP1R16B, MARCKSL1, TUB, SLC15A3, FBLN1, JAKMIP3, FAXC, COX7A1, MB21D2, GPT, PKP4, NCF2, ACVR1C, UNC5B, PSENEN, CLCN4, PNKD, CILK1, KIF1B, IQSEC1, POGK, TECPR2, OLIG2, SHROOM1, AKR1B10, ITGB3, IRF9, STMN4, STX2, ATXN1, CLDN11, CYFIP2, PRKD1, TMEM278, RASGRP2, PITPNM1, ZC3H7B, NDUFB10, GAD2, GCH1, PHLDB1, GSN, TMEM132B, SPTBN2, PDGFA, TPD52L1, PDGFRA, ARHGAP23, PPIP5K2, MYO18A, TMCC2, GPNMB, MYRF, GAL3ST1, RPL29, PTGS1, TSPO, HIVEP2, SLC25A18, DST, TMEM97, DYNC1H1, GPX3, SPP1, PACS2, LIPA, PCBP4, STRN4, SLC22A4, SERPINF2, PPIC, DDX54, EPB41L2, GIT1, IL13RA1, MTHFD1L, SLC13A5, CIC
Column: supp_gr.275939.121_Supplemental_Tables.xlsx-S9_mouse_ALS_protective_overla-Unnamed_0
Caption: Supplemental Material

Genes (560): INPP5J, HACD4, CRH, TIFAB, CARS1, APELA, FCGR1A, GBP2, CLEC7A, GATM, PKP2, KLF15, AFAP1L1, WDHD1, STAMBPL1, NFIL3, ARMC9, ADAMTS10, ENPP3, ASPG, WDSUB1, C1QA, SLC25A34, RAB7B, IFITM3, IMPDH1, SULT1A1, LURAP1, APEH, CEP68, MTR, DOK1, CXXC4, BBOX1, ADO, TGFA, LPAR3, ANXA7, FBRSL1, LY6S, IFI27, DSEL, REV1, C2CD2, WNT5B, STX11, ZBTB5, FMOD, SYNPO, DUOXA1, PCOLCE2, MSI1, RHOBTB2, SNTB2, ADAMTSL2, LZTR1, GAS7, TCIM, FBH1, PLIN4, FREM1, CASP2, RAMP2, S100A11, ELOVL7, KCTD12, SOWAHA, MAT2A, LY86, ARHGAP30, SOWAHC, PNOC, DESI2, RRP8, TMEM63A, MAX, CDO1, DLC1, PEPD, MAFK, ENDOU, GGPS1, IDH2, RAX, CALY, SLA, NFKBIA, SBNO2, ARL4D, KCNK6, TIMP1, SOX4, HIF1A, CD84, P4HA3, TNFRSF13C, WNK2, LAG3, NISCH, IDI1, SP3, AAAS, USP46, TENT4A, PTPRU, RAB33B, STXBP6, CMAS, ITGA2B, BCL3, C3, FAM181A, VIM, ARHGDIB, ALG13, MAP3K6, ZNF568, PPP1R3B, MZT1, EMD, SPHK1, TIPE2, HCLS1, FERMT3, SPRED2, TREM2, GCHFR, SUOX, TXNIP, SALL2, CRYZ, PPP1R3G, TNFRSF12A, GBP5, PRR16, SALL1, EML1, GAS1, MAFF, CD53, LGR6, PFKP, SPC24, BCL2L11, HRCT1, CAMTA1, SNAPC2, DPF3, ILDR1, CNN3, CCND3, RCN1, ASIC2, YPEL2, ADA, SLITRK2, SERPINF1, PURA, RAB8B, ANKRD13D, S100A4, WDR77, HDAC9, AP3B1, CLIC1, PARVG, SLC6A17, SIX5, INKA2, SH3KBP1, KCNA5, PCNX2, GPR183, HMGA1, EEF2K, CD52, C1QC, NCKAP1L, POGK, EPRS1, PDYN, KCNH2, TAB2, PDLIM4, TMEM82, GRIN1, ADAMTSL1, ATF2, IKZF5, DCT, ATOH8, RND1, CLDN5, TFCP2L1, TYROBP, CPOX, SOX7, ARL11, JPT2, SMIM13, PLSCR2, POU3F4, TET1, CORO1A, CCDC34, SCG5, BIN2, TSPO, FXYD1, SEC24D, STBD1, LAMB3, NFIX, KCNJ8, MPEG1, CXCR4, MTCL2, LCT, MXD1, PIAS2, SOD1, MSL1, AHI1, RNF24, BSPRY, STK17B, MAP6D1, ABCA6, SMYD2, DCDC1, CCZ1, CTDSPL2, PITPNC1, AKAP7, SBDS, RPS6KB2, TMEM179, CPSF1, CITED1, SLAIN2, MSX1, HS3ST3A1, NSD1, SLC16A11, MCUR1, TRIM36, GBP3, OSMR, NUDT18, DPH6, APOH, PHOX2A, SNTA1, RBMS2, MMP19, HUNK, CAVIN1, FAM107B, IER5, TEKT4, MYSM1, CALB2, CPEB4, NCF1, ANKRD54, SMTNL2, NR3C1, KAZN, DCAF10, MTF1, AHNAK, CTDSP2, STARD5, ETV1, PGBD5, PROX2, TLNRD1, CST7, RGS10, LAMC1, HDGFL2, STK32C, SUSD1, TMEM52, PHF21A, CKAP2, UCP3, ITGB2, PVR, KLHL6, PLIN5, RINT1, JPH1, ZFAND4, LRRC52, TSC22D3, TGFB1I1, PPP1R3D, OLFML3, RNF144A, RFLNB, RBM33, CHST2, CEBPA, TRAP1, FREM2, PURB, CDC42EP4, DNAJC17, MVD, BMI1, BAIAP3, FOXN3, EEF1D, TPM4, CHGA, CABP7, AIF1, CCN1, ZBTB18, PPFIA4, RSPH1, MGAT5B, MEST, SERPINF2, ARHGAP45, ST3GAL1, TEX52, DDIT4L, GNGT2, ZFX, MYLK, AIFM1, DEPDC7, RFFL, HAVCR2, CXCL10, RND3, FAM184A, TGM1, TCF23, SPRR1A, FCER1G, DKK3, TAGLN2, CALCRL, LGALS3, CTSK, LGALS3BP, SAMTOR, CPEB2, CACNA2D3, ITGA6, USP50, RARB, FHL3, RAB30, RFX2, ATF3, FCGR2B, FDPS, CCL19, NAB2, HEYL, GRIFIN, SEZ6, CEBPB, GPR176, CETN2, AVEN, CYB5R3, NES, SAP30, FAM117A, NATD1, KBTBD8, CELA1, TMEM130, DTX4, LGALS1, EGR2, VPS37B, RAB29, TGDS, RMC1, TBP, TLCD4, LAMC2, HSPB7, NCBP1, FHAD1, TDRD5, SHANK3, PRRX1, ZFPM1, SGSM3, DNMBP, RIPOR2, NDN, SERTAD2, HPGD, NOXRED1, DLG5, CAPSL, HSD17B7, HR, TAC1, BCORL1, GCH1, INPP5D, FBXO32, INSC, PLA2G4E, CPT2, THY1, ANXA3, SHMT1, CRISPLD2, EFS, ADRA1B, SMIM3, TMEM278, BST2, GCNT4, BZW2, LYL1, RHOU, SOX12, PTPRN, SLC10A6, PLEKHO2, PARP3, NPHP1, OPLAH, SYT5, C5AR1, ACOX2, HECA, CEBPD, SMIM1, EEIG1, GAREM2, FILIP1, SGK1, NAPRT, LBH, CSF3R, STARD4, BCL2L1, BARX2, TMCC2, FES, CYTH4, PSMB8, ARHGAP24, KLC1, SLC32A1, NRSN2, ARPC1B, CIPC, LAMP5, ZBTB39, RASGRP3, KANSL1L, FAM161B, PROX1, DPYSL5, PIGA, SCEL, DUSP14, TJAP1, RINL, PPARA, SLC12A5, SH2B2, DUSP5, CSF1R, VAV1, CPXM1, TBC1D8, C1QB, SYNPO2, GLI3, TCERG1L, OPHN1, FOSL2, MYOM1, GNPDA1, CC2D1A, YOD1, SMARCE1, PDXDC1, RNASE4, UCP2, PLCD4, TLK1, KLF3, ATL2, C2CD4D, FNBP1L, SAMSN1, MNMIP1, MYCL, P2RY1, FN1, S100A6, CCL2, FAM124A, PKIA, MSL2, SERPINE1, OPRL1, FGF2, SNTG2, OSCP1, TAGLN, AGFG2, NKD2, GALR3, NT5C3A, CCN5, EEF2, TMEM59L, DYNC1I1, TMEM114, KLHL42, ASCL1, PLB1, TRMT61B, MTSS2, SLC8B1, CMKLR1, BCL9L, SEZ6L2, ADAM19, APC, JUNB, HSPB2, TOB2, PRSS23, SSRP1, MAPK6, KLHL15, ITPKA, SPI1, SEPTIN2, PLAGL2, MAP2K6, CHAC1, SYP, LIN7C, NIPAL4, RGMB, MDN1, IRS1, GLI1, GPX1, CTXN1, LINGO2, SPATA2
Column: supp_gr.275939.121_Supplemental_Tables.xlsx-S10_Sod1_TRAP_overlap-Unnamed_0
Caption: Supplemental Material

Paper: PMC8744676 (part 2 of 2)
